Gene lists read by software from the paper's tables and supplementary files (Rummagene). Names were converted to human gene symbols, whatever the organism studied; row order is not kept.

Genes (22): CAMK2G B4GALNT1 HECTD4 IL6 OS9 SLC44A2 SLC2A4RG BRAP MICB CLEC2D NUDT14 LIME1 NFKBIL1 STAT4 ZGPAT PDE4C ZBTB46 TEC FOXP1 RTEL1 LBH NAA25
Column: Table_5.XLSX-Sheet1-Table_S5_The_expression_data_of_shares_gene_sets_from_whole_blood_RNA_in_cardioembolic_stroke_patients_and_controls_Series_GSE58294; Table_4.XLSX-Sheet1-Table_S4_The_expression_data_of_shares_gene_sets_from_whole_blood_RNA_in_ischemic_stroke_patients_and_controls_Series_GSE16561; Table_3.XLSX-Sheet1-Table_S3_The_expression_data_of_shares_gene_sets_from_peripheral_blood_T-cells_in_multiple_sclerosis_patients_and_controls_Series_GSE43591; Table_2.XLSX-Sheet1-Table_S2_The_expression_data_of_shares_gene_sets_from_peripheral_blood_mononuclear_cells_in_multiple_sclerosis_patients_and_controls_Series_GSE21942; fgene-11-00646.nxml--Unnamed_1
Caption: = 1.24E-12, and SLC44A2 (P = 1.27E-03) in the cardioembolic stroke case–control set (GSE58294) (**Supplementary Table S5**)  The expression data of shares gene sets from whole blood RNA in cardioembolic stroke patients and controls (Series GSE58294)  Click here for additional data file

Genes (41): RGS1 AGAP2 NCF4 AHI1 TNFSF14 SP140 DPH5 GALC RPS6KB1 IL2RA BTN3A3 TNFRSF1A PSMB9 EXTL2 NFKBIL1 DKKL1 MPV17L2 MAST3 MMEL1 HLA-DOB GFI1 TAGAP TAP1 CYP24A1 CD58 BATF MICB PSMB8 TAP2 PSORS1C1 IQCB1 DIPK1A COL11A2 HLA-DOA EVI5 CDSN CLEC16A CARMIL1 FCRL3 TMEM39A PSORS1C2
Column: Table_1.XLSX-0_05_14811-Unnamed_1
Caption: well-replicated genes above. Information of the gene-wide significant genes of MS is shown in **Supplementary Table S1**  MS-associated genes with gene-wide significance  Click here for additional data file

Genes (5): CAMK2G FOXP1 LBH CLEC2D SLC2A4RG
Column: fgene-11-00646.nxml--Unnamed_0
Caption: at least one data set of each disease GEO data sets (P < 2.08E-03) (**Table 3**)  Significant shared gene sets of multiple sclerosis and ischemic stroke in GEO data setsGeneCAMK2GCLEC2DFOXP1LBHSLC2A4RG

Paper: PMC7348066
